Gene lists read by software from the paper's tables and supplementary files (Rummagene). Names were converted to human gene symbols, whatever the organism studied; row order is not kept.

Genes (22): TP63, CTNNA3, SCN5A, PKP2, CDH2, DSP, RYR2, TGFB3, TJP1, PNPLA2, JUP, DSC2, PLN, ILK, DSG2, PPP1R13L, LMNA, TMEM43, ANK2, FLNC, LGALS3, DES
Column: mmc5.xlsx-Supp_Table_S4-Supp_Table_S4_Known_ACM_genes_expression; mmc5.xlsx-Supp_Table_S4-Unnamed_1; mmc3.xlsx-Supp_Table_S1-Supp_Table_S1_Known_ACM_genes
Caption: Supplementary material

Genes (818): CDH11, GTF3A, PSMC5, PSMB8, GNG10, SLC27A5, ATP7A, SLC27A4, FABP5, CDKN1A, NOS1AP, STAT3, ACTA2, ALDH18A1, ACSL1, SCRIB, RXRG, FOXO1, GDF6, SLC25A3, MAX, GJA5, MTO1, HMGCS2, SYNE1, LAMP2, TFAM, KCNQ1, HACD1, TMPO, SOS2, PLCD4, PSMC1, GLB1, GADD45B, MAPK3, BAG3, GNA15, GK, GNG5, PSMA4, PIK3CD, XK, CAMK2B, PAK2, PLCD3, LLGL1, PSMB3, YWHAE, RAF1, CDH26, PLCG2, AHR, KCNE5, PPARGC1A, RUNX3, CALM3, FZD10, REST, BMPR1A, SREBF1, CDC42, CPT1C, PARD3, KRAS, CER1, LDB3, PIK3CB, GAST, PRKCQ, PRDM16, PRKD1, TP53BP2, DCHS1, MAP3K1, ADAMTSL4, GNAI3, PIK3CG, NFKB2, CHUK, FABP2, ACTC1, LPIN1, NCOR2, CCN2, PPP2CB, LIMD1, IGF1, ID2, ME1, AREG, SLC25A20, BMPR2, RETN, FKRP, HSPA2, CDH18, RBL2, UBC, FHL1, ASPH, ACSL6, WNT9A, IRS1, EIF2AK4, TRAF6, KCNJ5, LDLRAP1, TEAD3, MYZAP, AR, COA5, SMAD2, B4GALT7, SORBS1, JUND, PKP4, PRKCZ, UPF3B, WNT6, FHOD3, PNPLA3, WNT2, CYP8B1, GNA14, NEXN, PSMB10, AXIN2, MAP2K2, ESR2, PSEN2, TTR, YWHAG, MEF2C, CSNK1D, MOB1B, CNTFR, EMD, MYL4, SPOCK1, ACOX2, ALMS1, CDH4, STAT5B, PALS1, PSMA7, GATA2, NPPA, CAVIN4, NRIP1, PSMA2, PRKCI, NAMPT, LATS2, DVL2, DOLK, GNAL, DLG2, APOA5, BMP5, E2F1, AKAP9, COL2A1, GATA3, IRS2, GATAD1, GNB5, GATA4, SMAD1, MAP3K10, WNT10B, MAP2K6, BMP7, ACAA1, FZD9, GADD45A, FKTN, CREB3L1, MOB1A, KLF15, CAMK2A, SCN10A, PLCZ1, ACVRL1, MAPK12, CDH23, HMGA1, AJUBA, GNAT2, SRI, KLF7, RUNX1, AMOT, FZD4, CTNNB1, ITGB2, PSMB5, ACSBG2, GNG4, PIK3C2B, MAT2A, ID3, ESR1, COL9A2, GJD4, CSNK1E, PPP2R2C, CDH22, CYP7A1, PTGIS, WNT2B, SMAD5, FABP1, KCND3, CDH15, CTF1, XIRP1, UBB, FZD1, CCND3, MYLK2, WTIP, CDH8, DNAJC19, SAV1, TNNT2, SMAD9, PRKD3, PPP3R2, KCNT1, FABP7, ALPK3, CRYAB, OSM, CDH19, PPP2R2A, GNAS, SCARF2, PSMA3, SCO2, WNT5A, DAXX, MYO6, ABCC9, KCNE2, FADS2, LIFR, STAT6, NFATC3, WNT4, COL11A1, FZD7, FOXO3, MAP3K6, ATP2A2, NOTCH1, IL6, APOA1, LIF, TCF7, RHOA, RELA, ADAMTS2, KCNJ11, FGF1, PARD6B, SRA1, PIK3R1, TNNI3, PSMD7, TBX1, KCNJ2, MYLK, BBC3, ACADVL, KLF6, PLOD1, CYP27A1, FRZB, HRAS, PPARA, ZMPSTE24, ELAC2, GLI3, B3GALT6, ROCK1, CELF1, PLIN1, TCF21, DAAM1, GNAI1, CDH9, GCFC2, MAPK13, DKK4, DLK1, MAP2K7, MIXL1, PRKCB, KAZN, LTBP4, CDH5, DVL3, PPP1CB, FABP4, MYL2, FRMD6, TJP2, CSRP3, RIN2, ACTA1, VCL, SERPINE1, SLC27A2, ELN, COL5A2, COL9A1, GNA12, AKT3, PSMA1, UBE2D2, LEP, APOA2, MAP3K9, CSNK1G2, SLC27A6, PSMD1, CDH17, MYH11, NR3C1, RARA, STK3, CREBBP, GDF5, CBS, RXRA, CACNA2D1, YWHAQ, YWHAB, PTPN11, ASIP, WNT8A, BMPR1B, FKBP14, PSMC3, NDN, FABP3, PCK1, CDH7, COL5A1, CPT1B, MBNL1, SNAI2, KREMEN2, CDH1, SMARCA4, CEBPA, BCL9, STAT1, GNB1, DAAM2, PSMC2, DMD, NF2, LAMA4, COL1A1, MED12, PPARD, SCN4B, GDF7, KREMEN1, PSMB2, MMP1, NFATC2, LPIN2, MTOR, ANGPTL4, TCF4, KCNA5, NKD1, GNG8, NKX2-5, BMP8A, SOS1, REL, CSNK1G3, SCP2, MAPK11, PATJ, CTNND1, TWIST1, FABP6, PYGO2, PPP2R1A, ARVCF, APOB, FOXC2, VIM, YWHAZ, NRAS, PSMA5, ACTN2, ADIPOQ, CDH10, KCNJ16, ACADL, LRP5, RUNX2, PCSK9, ACSBG1, SLC25A4, ANKRD1, GNG3, PSMB9, MAP2K3, CACNA1C, FBN2, EHHADH, FLNA, NCOR1, WNT9B, WNT16, MYH6, WNT7A, MYBPC3, WNT8B, BRAF, ARAF, CFD, PRKCE, PLAUR, PERP, LRP6, SGK1, CPT1A, SLMAP, ATP6V0A2, ACTB, RBL1, MEF2A, MAPK9, PRKCD, PTGS2, PRKCA, CISD1, PYCR1, FXN, PLIN5, PRKCG, UBD, NFATC4, GAA, FOXH1, DKK1, CEBPB, SCD5, ACSL4, GK2, TCF7L2, SOCS1, PPP2R2D, RASSF1, EYA4, SLC2A4, CDH6, DTNA, RASA1, MAP2K1, TSFM, TRPM4, PRKCH, PDLIM3, PLIN4, MYC, TGFB2, JPH2, ACOX3, YWHAH, PLOD3, AGL, INS, AKT2, CD36, RPS6KB1, GLA, MAPRE3, BMP2, PNN, CREB3L4, HIF1A, FZD6, WNT1, PLCB3, TGFBR1, NFAT5, FZD2, GNA13, FAS, SLC2A10, JAG1, SMS, GSK3B, CYP26A1, FOXRED1, TRIM63, KCNE1, PLCB4, PSMB1, SHC1, PSMC6, GRB2, MAP3K3, ACSL3, TEAD1, APOC3, MAPK8, SCN3B, KLF10, MAP3K7, TEAD2, CDH20, PRKG1, TCF3, ANK3, LPIN3, NOS3, BMP6, GH1, CHST14, CCND1, WNT3, RANGRF, ZNF469, SGCD, FHL2, PSMA6, GJC1, RXRB, FZD8, LPL, GNB4, BIRC5, TCAP, ITGB1, STAT2, PSMD4, CASR, MYOM1, PRLR, ACTG1, GJA1, PLCB1, PLCD1, UCP1, PPP3CC, WWC1, TNNC1, PLCG1, SNTA1, TRIB3, MRPL3, ATF2, TXNRD2, PARD6G, E2F4, SOX2, COL4A1, NEBL, CALR3, TP53, CALM1, NFATC1, SMAD7, RASA2, GNGT2, AFDN, CAMK2G, NRCAM, KCNH2, FOXF1, SCN2B, RIT1, DLG4, ACSL5, PARD6A, KCNJ8, KCNB2, FBXW11, MAP3K4, ENC1, AGPAT2, GLI2, GNG7, SFRP4, CBY1, RASSF6, GNB3, CREB1, KCNE3, PPP1CA, BMP4, MAP3K14, MYOZ2, GNAI2, PPARG, CAV3, SLC27A1, MAP3K13, LEF1, MAP3K12, RELB, COL11A2, PPP2R1B, CYP26B1, MYL3, CSNK1G1, CDH16, HNF4A, TMEM70, CTNNA2, BMP8B, CASQ2, IL6ST, PSMC4, GDF10, PLTP, DSE, PSMD2, SMURF1, PRDM5, NFKB1, KCNK3, PRKAG2, CPT2, SMAD4, TCF19, GNG13, COL1A2, TEAD4, CRB1, PPP3R1, CDH3, FBN1, MAPRE2, PPP3CA, SPRY1, MFAP5, DBI, CDH13, AMH, CALM2, GNAT1, OLR1, TBX20, BIRC2, SCN1B, TCF15, TGFBR2, WNT5B, SMURF2, CDH24, AKT1, IRS4, MAPK1, DDIT3, TP73, PSMD6, EGR2, EBF1, MAPK10, CCND2, HBEGF, ATF1, HNF4G, AGT, MRPS22, JUN, FOSL1, BMP1, CTNNA1, TPM1, TCF20, PDPK1, RBM20, DLG3, GNGT1, PIK3R3, FOS, CXADR, MAPK14, CAMK2D, STRN, GNAZ, ACADM, TBX5, TLN1, ENG, MIF, CACNB2, AXIN1, PSMB7, RAC1, MAP3K2, BMP3, MMP7, COL9A3, YAP1, MAP3K5, PPP2CA, BTRC, MYPN, SCNN1A, MAPRE1, DKK2, TGFBR3, APC, COX15, SP1, PPP3CB, CAV1, TGFB1, HNF1B, PCK2, LATS1, FZD5, PSEN1, LIPE, HNF1A, MAP3K8, WNT11, DNM1L, PIK3R2, NR1H3, JUNB, BSCL2, TRDN, FOXE3, AQP7, JAM3, GNA11, GNG11, PYGO1, APC2, EPAS1, COL3A1, AFP, CLDN1, PSMB4, HCN4, ACOX1, WNT7B, WNT3A, PPP2R2B, RORA, LDLR, KLF5, SMAD3, MYH7, CREB3, CDH12, SOCS3, LAMA3, FBLN5, FOSB, NFE2L1, SLC39A13, PSMD5, SKI, TTN, PLEC, EFEMP2, PSMD3, WIF1, TCF12, CRB2, STAT5A, ROCK2, NR2F1, BORCS8-MEF2B, TBX3, ATF4, TCF23, PPP1CC, DLG1, PSMB6, CACNA1D, GNG2, SCD, MEF2D, TCF7L1, NCOA2, MYOD1, PLCE1, FZD3, GNG12, PLCB2, SYNE2, PLIN2, LLGL2, CHRM2, RB1, GDF2, MAP3K11, MIB1, DVL1, NCOA1, WWTR1, GNAO1, WNT10A, CEBPD, FRMD1, GNB2, CSNK1A1, MAP2K4, TNF, GPD1L, RPSA, ID1
Column: mmc5.xlsx-Supp_Table_S5-Supp_Table_S5_Candidate_ACM_genes_expression; mmc3.xlsx-Supp_Table_S2-Supp_Table_S2_Candidate_ACM_genes
Caption: Supplementary material

Genes (799): SMAD9, JUNB, HNF4G, PRKD1, APOB, WNT6, PSEN2, SPOCK1, MAP3K8, AGPAT2, MAP3K9, PPP1CB, MIB1, GJA1, BAG3, IL6, PSMC6, NPPA, NFATC4, COL1A2, AXIN1, DLG4, CTNNA1, SMS, CALM3, MYLK, KLF7, MIF, WNT4, XIRP1, DKK1, YWHAH, CACNA1D, AMOT, SMAD7, ALMS1, RANGRF, ACAA1, COL9A3, PLIN2, COL11A1, TBX3, TRDN, PCK2, KCNA5, PPP2R2A, NFKB2, MYZAP, ADIPOQ, RORA, NFATC2, CREB1, PRKCI, ATP2A2, ID2, CAMK2A, CHUK, MAPRE3, PSMA1, MYOD1, CFD, HMGCS2, SCARF2, CYP26B1, HCN4, DKK2, ROCK2, SP1, EGR2, STAT2, PLOD1, GNG12, TNNI3, NRAS, E2F4, NFATC1, GSK3B, CPT2, SOCS1, MAPK8, RIN2, CDH10, COL4A1, PIK3C2B, MRPL3, MAP3K13, LPL, HIF1A, KCNE2, SLC25A4, LIF, STAT5A, CCND1, TGFBR3, STAT3, KCNK3, CDH15, FGF1, PPP1CC, SLC39A13, GNB2, PSMD3, ENC1, NFAT5, PERP, CDH18, PPP2R1B, FHOD3, OSM, TNNC1, RUNX2, CEBPB, ACOX3, KLF6, CHST14, DDIT3, MAPRE1, WNT5B, KCNE5, CPT1B, MAP2K3, BMP8A, MYPN, PLCB4, MYH7, GNB3, LDB3, TP53, CREB3, CAMK2G, PARD6A, NRCAM, CSNK1A1, SREBF1, WWC1, CTNNA2, EYA4, ANKRD1, CYP8B1, DVL1, PPP1CA, KCNE1, KRAS, LIMD1, WNT3, NFATC3, IGF1, WNT5A, TAFAZZIN, RAF1, SLC27A1, JAG1, HNF1A, MTOR, NAMPT, BCL9, GNAT1, AGT, NKX2-5, TGFB2, LLGL1, INS, PLCZ1, MAP3K1, ACOX2, SCP2, PTGS2, AKT1, PRKCQ, MYLK2, FKTN, SLC27A5, GNA14, BMP6, KCNJ2, FZD4, ID3, FABP6, WNT7B, GNG10, TEAD4, PPP2CB, DLK1, MYOM1, RUNX3, TPM1, GNG2, VCL, ITGB2, PYCR1, CDH26, GLA, MAPK9, GATAD1, PNPLA3, CXADR, ACVRL1, MAPK11, BTRC, GNGT1, FZD3, CHRM2, NCOR1, PRKCH, RBL1, TGFBR2, GNG3, COL9A2, ARAF, CDH9, PALS1, PSMB6, ENG, TRPM4, MYC, GNAI3, NCOA2, ACSL6, APOA2, SOCS3, PATJ, AQP7, CRB1, TMEM70, TP53BP2, WIF1, MAP3K2, GH1, FZD2, COX15, APC, CASR, FXN, FOXH1, MAP2K1, MAPK1, PYGO1, FABP1, MAPK12, CDH17, CDH7, MEF2C, STRN, CAV1, FOXO1, ELAC2, DOLK, MAPK14, TCAP, RXRG, MMP1, CDH23, AHR, SCD5, UBE2D2, GK, PPP3R1, SNAI2, BMPR2, CELF1, PSMB2, DLG3, CCN2, LATS2, CDH8, TEAD1, PPP3CB, RBL2, ESR2, PRKCB, PRKAG2, CSRP3, NR3C1, RHOA, FZD7, STK3, PLIN4, COL9A1, RASA2, BIRC5, SMAD1, PTGIS, BMPR1A, TCF7L2, TJP2, PRKG1, SKI, AFDN, PSMC3, REST, KLF10, FOXRED1, GJC1, JUND, PSMC1, PSMB1, KLF15, FABP3, ACSL3, TBX20, SCN1B, LAMA4, JPH2, PLCE1, MFAP5, MAP3K3, PIK3CD, GNG11, MYL2, GNB5, NDN, MAP3K6, TCF3, SLMAP, WWTR1, GNA12, PSMB10, CACNA2D1, WNT11, ITGB1, PLTP, DCHS1, FOXC2, B4GALT7, SCRIB, COL2A1, ATP6V0A2, MEF2D, KCNB2, TCF15, MBNL1, ABCC9, MIXL1, SRI, MAP3K14, ACTA2, ACTA1, AKT2, GDF6, CALM1, PLCD4, PLIN1, PSMD4, LPIN1, CYP26A1, TCF7, DVL3, PARD3, AREG, WNT9B, CCND3, APOA1, MAP3K11, RUNX1, GNA13, PSEN1, CISD1, MOB1B, SMARCA4, PPP2R1A, AXIN2, PARD6B, KCNJ8, CSNK1E, LEP, WNT7A, GAA, CDH11, CDH6, LRP6, OLR1, PRKCD, NOS3, GNAS, NCOR2, CEBPA, MMP7, GNAI1, CALR3, KREMEN1, DSE, PLOD3, SHC1, XK, MAP3K7, FBN2, MAT2A, PSMD7, PTPN11, NFKB1, ZNF469, GATA3, ACTN2, PNN, CTNNB1, CRB2, TEAD2, RELB, LLGL2, SOS2, NOS1AP, PPARGC1A, MYL4, MAP3K10, FZD10, YAP1, TNNT2, CSNK1G3, PPP2R2D, CTNND1, PCSK9, MAPK10, NR1H3, PAK2, ASPH, KCNT1, AR, MTO1, PRKCE, GLB1, BMP4, CDH13, TTR, GJD4, JAM3, TFAM, ACTC1, CACNA1C, GLI2, PIK3R1, GNG8, EBF1, BMP5, CREB3L4, LDLRAP1, ATF2, GNB4, HNF4A, TTN, ID1, ATF4, SPRY1, JUN, SCN2B, APOC3, AKAP9, EFEMP2, PLCG2, PPP3R2, PRDM16, FRMD1, PSMA2, LEF1, GNAO1, NEXN, GDF5, PIK3R2, CDH16, GNG13, PIK3R3, CAMK2D, SLC27A4, FBXW11, ACSL1, YWHAG, ANGPTL4, TBX1, GNB1, PDPK1, SMAD5, WNT9A, GDF7, PCK1, PLCB1, MAP3K5, TCF4, SGK1, ATP7A, MAX, FOSL1, AKT3, BMP7, ACSL4, GATA2, MAP3K4, COL5A1, IRS2, FOXE3, KLF5, PLCD1, CDH1, PPARD, EPAS1, APOA5, RASA1, LTBP4, SLC2A10, PPP3CA, STAT6, WNT8B, LPIN3, LPIN2, PSMC4, RPS6KB1, PSMB5, KREMEN2, SLC27A2, PRKCA, CYP27A1, GATA4, GCFC2, ZMPSTE24, CNTFR, YWHAQ, ALDH18A1, GNG4, CEBPD, UPF3B, KAZN, EMD, HBEGF, KCNJ11, MYBPC3, SCD, GADD45A, PRKD3, FHL2, UCP1, AMH, TCF20, PSMD2, PLIN5, WNT10B, NRIP1, FKRP, CDH12, CDH20, SRA1, PRLR, ESR1, NEBL, WNT2, BSCL2, NOTCH1, RPSA, APC2, WNT16, UBB, GNAT2, BIRC2, RASSF6, KCNJ5, TCF21, CREBBP, SORBS1, SCN10A, CAMK2B, CER1, PSMA4, YWHAE, CASQ2, BMPR1B, FOXF1, PDLIM3, CRYAB, RETN, GNG7, FKBP14, RAC1, RB1, CAVIN4, GNAL, NF2, BMP1, CBY1, KCNE3, GNAZ, SAV1, SMAD2, FBLN5, PPARA, BMP2, SERPINE1, RARA, SMURF1, MAP2K7, MRPS22, CYP7A1, SLC27A6, SOX2, NCOA1, RBM20, FOSB, YWHAZ, GNA11, FBN1, ACSBG1, WNT1, CD36, ATF1, BMP3, TEAD3, GK2, LIFR, SCNN1A, SFRP4, PSMD6, IRS1, ARVCF, ACTB, PSMD1, NKD1, PSMB7, TRAF6, PRDM5, SGCD, DLG1, FAS, TSFM, ASIP, PSMC5, CDH19, EIF2AK4, LRP5, CCND2, DBI, CSNK1G1, E2F1, HSPA2, IRS4, YWHAB, DVL2, ADAMTSL4, PPARG, LATS1, IL6ST, PSMA6, TCF12, MOB1A, MYL3, NFE2L1, B3GALT6, PRKCG, GNG5, CDH24, FLNA, UBC, WNT3A, TWIST1, CDH5, FABP5, CPT1C, SMURF2, MAP2K4, FZD1, PPP2CA, ACADM, FABP4, ROCK1, LIPE, DTNA, PPP3CC, CDH22, RXRA, FZD9, ACOX1, DLG2, RIT1, FOXO3, CDC42, PSMA7, PLCD3, SOS1, FRMD6, CTF1, TCF7L1, PIK3CB, REL, GTF3A, GNGT2, ACSBG2, MAPK3, FOS, NR2F1, WNT8A, CALM2, AFP, FRZB, KCNQ1, CACNB2, CAV3, CDKN1A, SCN4B, BBC3, ALPK3, FHL1, SMAD3, FABP7, BRAF, PRKCZ, RELA, SLC25A3, PSMB4, PLCB3, CDH4, TGFB1, SLC25A20, LDLR, CSNK1D, KCNJ16, ACADVL, TBX5, CLDN1, WTIP, TXNRD2, DAAM2, TMPO, DNAJC19, DMD, DAAM1, MAP2K6, COL1A1, COL5A2, WNT10A, COA5, CREB3L1, SLC2A4, PLCB2, AGL, PLAUR, CBS, MEF2A, LAMA3, SNTA1, TRIM63, AJUBA, GADD45B, MYH11, SYNE1, WNT2B, HRAS, PSMD5, MYO6, TGFBR1, PSMA3, CSNK1G2, PKP4, DKK4, MAPK13, FZD6, SMAD4, GPD1L, ME1, PPP2R2C, FADS2, HMGA1, STAT5B, CDH3, FZD8, PSMA5, GRB2, VIM, MYH6, EHHADH, ELN, TLN1, MAPRE2, COL3A1, SYNE2, MAP2K2, PLCG1, PSMC2, TCF23, ACADL, PPP2R2B, ADAMTS2, KCND3, GLI3, GNAI2, GNA15, PYGO2, ACSL5, FABP2, PARD6G, MED12, BMP8B, MAP3K12, TRIB3, SCN3B, LAMP2, TP73, PIK3CG, STAT1, MYOZ2, FZD5, DNM1L, ANK3, KCNH2, CPT1A
Column: mmc5.xlsx-Supp_Table_S5-Unnamed_1; mmc3.xlsx-Supp_Table_S2-Unnamed_1
Caption: Supplementary material

Genes (21): TGFB3, TP63, RYR2, ILK, CTNNA3, TJP1, PPP1R13L, PNPLA2, LMNA, FLNC, DES, CDH2, TMEM43, PLN, ANK2, DSP, DSC2, LGALS3, DSG2, PKP2, SCN5A
Column: mmc3.xlsx-Supp_Table_S1-Unnamed_1
Caption: Supplementary material

Paper: PMC10006475
